Paper: PMC9724480
Source: Rummagene, which extracts columns of genes from supplementary tables. Genes are given as human symbols even where the study used another organism, and not in the table's order.

Column: nihms-1851218.nxml--Symbol
Caption: significant differential expression post-HIFU treatment, with 2 genes being downregulated and 26 genes upregulated (**Table 4**)  Genes with statistically significant expression changes post HIFU, in the Soft Tissue Sarcoma groupCD3ECD3DDLA-DOBCCL21TRBCCD22CD3GTCF7SLAMF6CR1LSELEIL2RGTOXLCKTNFSF11CDH1TNFRSF13CCYFIP2S100A8LOC100049001ITGA4GH1LOC477699NT5EKITETS1VEGFAPLAUR
Genes (24): CCL21 CD22 CD3D CD3E CD3G CDH1 CR1L CYFIP2 ETS1 GH1 IL2RG ITGA4 KIT LCK NT5E PLAUR S100A8 SELE SLAMF6 TCF7 TNFRSF13C TNFSF11 TOX VEGFA
